Source: Rummagene, which extracts columns of genes from supplementary tables. Genes are given as human symbols even where the study used another organism, and not in the table's order.

Genes (19): PIK3R1, CTNNB1, BRCA2, TP53, NF1, NOTCH2, EGFR, JAK3, RAF1, PTEN, APC, ATM, NTRK2, KIT, ABL1, MAP2K1, RET, PALB2, KDM6A
Column: main.nxml-Table_1-Somatic_Variants

Genes (7): TSC2, SMAD4, VHL, NF1, MLH1, PMS2, BRCA2
Column: main.nxml-Table_1-Germline_Variants

Paper: PMC10884978
